Paper: PMC8141692
Gene lists read by software from the paper's tables and supplementary files (Rummagene). Names were converted to human gene symbols, whatever the organism studied; row order is not kept.

Column: main.pdf-2-Unnamed_0; main.nxml--Unnamed_0
Caption: admission level of 31 cytokines were associated with maximum AKI stage during intensive care (**Table 3**)  Urinary cytokines detected using the Proximity extension assay in urine of preoperative control patients (n = 9) compared to critically ill COVID-19 patients (n = 29) by level of AKI. Additional cytokines did not reach level of detection in sufficient samples for analysis: NT3, ST1A1, IL-5, GDNF, ASA, TNF-Beta, IL-20RA, IL2RB, IL-1alfa, IL-2, TSLP, TNFSF14, FGF23, IL-10RA, IL22RA1, beta-NGF, TRANCE, IL-24, IL-13, IL-10, IL-20, IL-33, IFN-gamma, IL-4. Group-FDR: False Discovery rate based on Wilcoxon Signed Ranks test between Controls and COVID-19 day 1 samples. AKI-FDR: False Discovery rate based on the significance for increasing AKI-stage in a mixed model ANOVA taking repeated samples in some patients into account. N = is given as patients/samplesAssayARTNAXIN1CASP-8CCL11CCL19CCL20CCL23CCL25CCL28CCL3CCL4CD244CD40CD5CD6CDCP1CSF-1CST5CX3CL1CXCL1CXCL10CXCL11CXCL5CXCL6CXCL9DNEREN-RAGEFGF-19FGF-21FGF-5Flt3LHGFIL-10RBIL-12BIL-15RAIL-18IL-18R1IL-6IL-7IL-8LIFLIF-RMCP-1MCP-2MCP-3MCP-4MMP-1MMP-10OPGOSMPD-L1SCFSIRT2SLAMF1STAMBPTGF-alphaTGF-beta-1TNFTNFRSF9TRAILTWEAKuPAVEGFAX4E-BP1
Genes (54): CD6, DNER, FGF19, CCL11, CCL2, SIRT2, SLAMF1, KITLG, AXIN1, CXCL5, S100A12, CCL7, CCL20, CCL19, CSF1, TNFSF10, CX3CL1, TNF, TNFRSF11B, CCL4, CXCL1, IL7, VEGFA, CCL3, ARTN, IL12B, CCL8, TNFSF12, TGFB1, LIF, OSM, CCL28, CXCL6, TGFA, CXCL9, STAMBP, LIFR, IL18, HGF, CD40, CST5, IL6, CXCL10, CXCL11, CD274, CD244, CCL13, MMP10, IL10RB, CCL25, CD5, CDCP1, TNFRSF9, CCL23
